Source: Rummagene, which extracts columns of genes from supplementary tables. Genes are given as human symbols even where the study used another organism, and not in the table's order.

Genes (1274): AARS1, ABHD11, ABHD12, ABRACL, ACAT2, ACOT13, ACOT7, ACSM3, ACTG1, ACTL6A, ADAM17, ADH5, ADISSP, ADM, ADNP, AEN, AFMID, AGPAT2, AGRN, AHNAK, AIMP1, AKIRIN1, AKIRIN2, AKR1B10, ALDH1A3, ALDH2, ALK, ALPL, AMOT, ANK3, ANKRD40, ANXA1, ANXA11, ANXA3, ANXA4, ANXA5, ANXA7, AP1M2, AP1S1, AP1S2, AP2M1, APELA, APEX1, APLP2, APOBEC3C, APOC1, APOE, APP, ARF4, ARF5, ARF6, ARHGAP29, ARHGDIB, ARID3A, ARL1, ARL2, ARL4A, ARL8A, ARLN, ARMCX3, ARMCX6, ARPC2, ARPC3, ARPC5, ARRDC1, ARSD, ASAH1, ASF1B, ASH2L, ASNS, ASPM, ATF3, ATF5, ATG3, ATIC, ATP1A1, ATP1B1, ATP5F1D, ATP5IF1, ATP5MC1, ATP5MC3, ATP5ME, ATP5MF, ATP5MK, ATP5PB, ATP5PD, ATP6AP1, ATP6AP2, ATP6V1B1, ATP6V1E1, ATP6V1G1, AUP1, AURKAIP1, AXL, B3GNT7, B4GALT1, B4GALT4, BARX2, BASP1, BAX, BAZ1A, BBC3, BBS9, BCAM, BEX1, BICD1, BID, BIK, BLOC1S2, BLVRA, BLVRB, BMF, BMP4, BOLA3, BRIX1, BSG, BST2, BTF3L4, BTG3, BUB3, BZW1, BZW2, C11orf58, C1QBP, C1orf56, CA3, CADM1, CALM1, CALM3, CALR, CALR3, CAMTA2, CANX, CAP1, CAPG, CAPN1, CAPN2, CAPN6, CAPNS1, CAPZA1, CAPZA2, CAPZB, CARHSP1, CARMIL1, CARS1, CAST, CAVIN3, CBR1, CCDC186, CCDC50, CCKBR, CCL14, CCL2, CCN1, CCN2, CCNB2, CCNC, CCND2, CCNG1, CCNI, CCNI2, CCT2, CCT3, CCT4, CCT6A, CCT8, CD151, CD164, CD24, CD47, CD52, CD59, CD70, CD9, CD96, CDC123, CDC25B, CDC34, CDC42, CDC42EP3, CDC42SE1, CDC50A, CDCA3, CDCA8, CDH1, CDH13, CDH17, CDH3, CDK12, CDK4, CDKN1A, CDS1, CEBPB, CEBPD, CEBPG, CEBPZ, CEBPZOS, CECR2, CENPE, CENPH, CENPM, CERS4, CFAP298, CFAP95, CHAC1, CHAF1A, CHCHD10, CHD3, CHEK2, CHID1, CHMP2B, CHMP4B, CHP1, CHPF, CIB1, CIMAP3, CISD1, CKAP2, CKAP2L, CKAP5, CLDN10, CLDN6, CLDN7, CLDN9, CLIC4, CLSPN, CLU, CMSS1, CMTM6, CMTM7, CMTM8, CNIH4, CNMD, CNN1, CNOT9, CNTNAP2, COL12A1, COL18A1, COL1A1, COL1A2, COL5A2, COMT, COPB1, COPS3, CORO1B, COX20, COX5A, COX5B, COX6A1, COX7A2, COX7B, COXFA4, CPE, CPNE3, CPSF4, CPVL, CRB3, CREB3L2, CREG1, CRIPTO, CSF3R, CSNK2B, CSRP1, CST6, CSTB, CTH, CTNNA1, CTNND1, CTPS1, CTSB, CTSC, CTSD, CTSH, CTSL, CTTN, CXCL14, CXCL16, CXXC5, CYB5A, CYB5B, CYBA, CYCS, CYP1A1, CYP1B1, CYP26A1, CYP2S1, DAPL1, DAZAP1, DCAF13, DCPH1, DCT, DCTPP1, DCUN1D5, DDB2, DDIT3, DDR1, DDRGK1, DDT, DDX21, DDX39A, DDX5, DECR1, DEPDC1, DEPDC1B, DEPP1, DHCR24, DHFR, DHRS7, DIAPH2, DKC1, DLGAP5, DLX5, DMKN, DNAJB1, DNAJB11, DNAJB6, DNAJC11, DNAJC15, DNAJC8, DNMT1, DNMT3B, DPPA4, DPYSL3, DR1, DSC2, DSG2, DSP, DSTN, DTYMK, DUSP1, DYNLT1, ECHDC2, ECI1, EDN1, EEF1E1, EEF2, EFEMP1, EFNA1, EFNB1, EIF1AX, EIF1B, EIF2S1, EIF2S2, EIF2S3, EIF3D, EIF3I, EIF3K, EIF4A2, EIF4A3, EIF4E, EIF4EBP1, EIF5, EIF5A, EIF5B, EIF6, ELF1, ELF3, ELOVL1, EMC2, EMC7, EMP3, ENC1, ENO2, EPB41L3, EPCAM, EPS8L1, EPS8L2, EPSTI1, ERBB3, ERC2, ERH, ERP27, ERP29, ERP44, ERRFI1, ESRP1, ETFA, ETHE1, EXOC7, EXOSC8, EZR, F11R, FABP3, FABP5, FADS3, FAM114A1, FAM162A, FAM174C, FANCD2, FAS, FASTKD4, FAXC, FBXO10, FBXO2, FBXO24, FDFT1, FDX1, FDXR, FEN1, FERMT2, FEZ1, FEZ2, FGF2, FGFBP3, FGFR1, FGFR3, FHL2, FILIP1L, FKBP1A, FKBP3, FKBP4, FLNA, FLNB, FLNC, FMR1, FN1, FOS, FOXH1, FOXN3, FRAT2, FREM2, FRZB, FSTL1, FTH1, FUCA2, FXYD3, FXYD5, GABARAPL1, GABRB3, GABRP, GADD45A, GADD45G, GADD45GIP1, GAL, GAN, GAS1, GATA3, GBP2, GCSH, GDF15, GGH, GIGYF1, GINS2, GIPC1, GJA1, GJC2, GLB1, GLO1, GLRX3, GNB2, GNG4, GNL3, GNPNAT1, GOLIM4, GPC4, GPR143, GPRC5A, GRB7, GRHL1, GRPEL1, GSN, GSTK1, GSTO1, GSTP1, GUK1, GULP1, GYG1, GYPC, H2AC6, H2AZ2, H3-3B, HADHB, HAPLN1, HAUS1, HAX1, HCFC1R1, HDAC1, HDLBP, HEBP2, HERPUD1, HES2, HESX1, HEXB, HEY2, HGSNAT, HJURP, HLA-B, HLA-E, HM13, HMGB3, HMGN2, HMMR, HMOX1, HMOX2, HNRNPA2B1, HNRNPA3, HNRNPC, HNRNPDL, HNRNPH3, HNRNPM, HNRNPR, HOMER2, HOOK2, HP1BP3, HPGD, HPRT1, HRK, HSD17B4, HSP90AB1, HSPA4, HSPA9, HSPB1, HSPD1, HSPE1, HSPG2, IARS1, ID1, ID3, IDH1, IDS, IER2, IER3, IER5, IFITM1, IFITM3, IFRD1, IFT25, IGF2, IGFBP3, IGFBP7, IGSF3, IMP3, INSR, IPO13, IQGAP1, IRF6, ISCA1, ISCU, ISOC2, ITGAV, ITGB1, ITGB3BP, ITGB6, ITM2C, ITPRID2, JADE1, JARID2, JPT1, JUN, JUNB, JUND, JUP, KCNG1, KCNK12, KDELR2, KIF1A, KIF20A, KIF20B, KIF22, KIF2C, KIF5B, KIFC1, KLF5, KLF6, KLK6, KNSTRN, KRT7, KRT82, KRT86, KRTCAP3, L1TD1, LAGE3, LAMA4, LAMP1, LAMP2, LAPTM4B, LARP1, LARP6, LBR, LDHA, LEPROT, LGALS3, LHX5, LIMA1, LIN28A, LITAF, LMAN2, LMNA, LMO1, LMTK3, LPCAT1, LPP, LRP10, LRRC75A, LSR, LTA4H, LUC7L3, LYAR, LYPD1, LYPD3, LYPLA1, M6PR, MACIR, MAD2L2, MAFB, MAFG, MAGED1, MAGOH, MAGOHB, MAL2, MANF, MAP1LC3B, MAPK13, MAPRE1, MARVELD3, MAX, MCL1, MCM3, MCM7, MCOLN3, MCRIP2, MCUB, MDFI, MDH2, MDM2, MDM4, MGST2, MGST3, MICOS13, MID1, MID1IP1, MIEN1, MIS18BP1, MKNK2, MLEC, MMP15, MMP24OS, MORF4L1, MPHOSPH8, MPZL2, MRPL12, MRPL13, MRPL15, MRPL16, MRPL18, MRPL20, MRPL27, MRPL3, MRPL34, MRPL41, MRPL47, MRPS12, MRPS15, MRPS2, MRPS34, MRPS7, MRPS9, MRS2, MSI1, MT-ATP6, MT-CO1, MT-CO2, MT-CO3, MT-CYB, MT-ND1, MT-ND2, MT-ND3, MT-ND4, MT-ND5, MT1E, MT1G, MT1H, MT1X, MT2A, MTA3, MTCH2, MTHFD2, MUC16, MXD3, MXRA8, MYEF2, MYH14, MYH9, MYL12A, MYL12B, MYL9, MYO1C, MYO6, MYOF, MZT1, NAALADL2, NABP1, NAE1, NAGK, NANOG, NARS1, NBDY, NBL1, NCBP2AS2, NDC80, NDFIP1, NDFIP2, NDUFA6, NDUFAB1, NDUFAF7, NDUFB7, NDUFB9, NDUFS3, NDUFS5, NECTIN4, NEFL, NEK2, NENF, NEU1, NFKB2, NFKBIA, NHERF1, NIFK, NINJ1, NIT2, NLRP11, NLRP12, NME1, NME4, NMRK2, NODAL, NOL7, NOP10, NOP16, NOPCHAP1, NOTCH3, NPC2, NPEPPS, NPM1, NQO1, NQO2, NR2F1, NR2F2, NRBP1, NRG1, NUCLEOLIN, NUDCD2, NUDT4, NUF2, NUP155, OAZ1, OBSL1, OFD1, OLFM2, OLFML3, OPTN, ORAI1, OS9, OSTF1, P2RY6, PACSIN3, PAFAH1B2, PAICS, PAM, PAPOLA, PATJ, PAWR, PCBP1, PCDHGA12, PCK2, PCM1, PCMT1, PCNP, PCOLCE2, PDCD2, PDGFC, PDHA1, PDHB, PDIA4, PDLIM1, PDLIM5, PDPN, PDXK, PEPD, PFKP, PFN1, PGAM1, PHACTR2, PHB1, PHC1, PHF6, PHKG1, PHLDA1, PHLDA2, PHLDA3, PIM1, PIM2, PIM3, PIP4P2, PKM, PKP2, PKP3, PLA2G12A, PLAAT3, PLAC9, PLAU, PLEKHA1, PLEKHH3, PLIN2, PLK2, PLOD1, PLPP1, PLPP2, PLS3, PLXNB2, PMAIP1, PNO1, PNP, PNRC1, PODXL, POLR1D, POLR2F, POLR2J3, POLR2L, POLR3G, POMC, POMP, PON2, POP7, POU5F1, PPA1, PPIA, PPIC, PPIH, PPL, PPM1B, PPP1CB, PPP1CC, PPP1R12A, PPP1R13L, PPP1R14A, PPP1R14B, PPP1R15A, PPP2CA, PPP2R1A, PPP2R2B, PPP3CA, PQBP1, PRC1, PRDX1, PRDX3, PRELID1, PROCR, PRPS1, PRR13, PRSS8, PSAT1, PSMA1, PSMA2, PSMA3, PSMA5, PSMA7, PSMB11, PSMB5, PSMB7, PSMC1, PSMC2, PSMC3, PSMC4, PSMC5, PSMC6, PSMD11, PSMD13, PSMD14, PSMD2, PSMD3, PSMD4, PSMD6, PSME2, PSRC1, PTBP2, PTGES, PTH1R, PTMA, PTP4A1, PTPRF, PTTG1IP, PYCARD, QPRT, RAB11A, RAB11FIP1, RAB13, RAB25, RAB2A, RAB34, RAB3B, RAB5A, RAB6A, RAB7A, RAB9A, RABGAP1, RABGAP1L, RAC1, RAC3, RACGAP1, RAD21, RAD23B, RAE1, RAI14, RALA, RAP2C, RARRES2, RASGRP2, RASSF7, RAX, RBM39, RBM47, RBMX, RBPMS2, RCC2, REEP5, RENBP, RER1, REXO2, RFC4, RGS10, RGS16, RHEB, RHNO1, RHOA, RHOBTB3, RHOC, RHOV, RNASEH2A, RNASET2, RND3, RNF187, RNF26, RNF5, RNH1, RPL22L1, RPL36AL, RPL8, RPN1, RPS19, RPS27L, RRAGC, RRAS2, RRBP1, RRM1, RSL1D1, RTL8C, RTRAF, RUVBL2, S100A10, S100A14, S100A16, S100A4, S100A9, SACK1D, SAE1, SAP18, SAR1A, SAT2, SC5D, SCARA3, SCD, SCGB3A2, SCUBE3, SDC1, SDC4, SDCBP, SDF2L1, SEC13, SEC61A1, SEC61G, SELENOP, SELENOS, SEMA3A, SEMA3E, SEMA5A, SEMA6A, SENP2, SEPHS1, SERBP1, SERINC2, SERPINB9, SERTAD1, SERTAD3, SESN2, SETD2, SETD5, SF3A3, SF3B4, SFN, SGCG, SGMS1, SGO2, SH3BGRL, SH3BGRL3, SH3GLB2, SH3YL1, SHMT2, SIGIRR, SKA2, SKIC8, SKIDA1, SLC16A1, SLC16A11, SLC16A3, SLC1A5, SLC25A31, SLC25A39, SLC25A4, SLC25A5, SLC25A51, SLC2A11, SLC2A3, SLC35A2, SLC38A10, SLC39A11, SLC67A1, SLC7A5, SLIRP, SLTM, SMAGP, SMARCA1, SMIM10L2A, SMIM5, SMOC1, SNRNP40, SNRPA1, SNRPB, SNRPD2, SNRPF, SNRPG, SNRPN, SNW1, SNX24, SNX3, SOCS1, SOCS2, SORBS3, SOSTDC1, SOX12, SOX15, SPAG16, SPATS2L, SPC25, SPINK5, SPINT1, SPINT2, SPP1, SPRING1, SPRR3, SPSB2, SPTAN1, SPTSSA, SQSTM1, SRI, SRM, SRP9, SRSF3, SRSF6, SSBP1, ST14, ST6GALNAC2, STAP2, STARD10, STC1, STC2, STMP1, STOML2, STRAP, STRN3, STT3B, STX3, STXBP6, SUB1, SUCO, SUGT1, SULF2, SUMO1, SURF2, SVIL, SVIP, SYF2, SYMPK, SYNGR1, SYNGR2, TAC1, TACC1, TACC3, TACSTD2, TAF1D, TAGLN, TALDO1, TAPBP, TARS1, TAX1BP1, TBC1D1, TBCB, TCEA1, TCEA2, TCEAL4, TCEAL8, TCEAL9, TCIM, TCIRG1, TCP1, TCP11, TENT5B, TERF1, TES, TFAP2A, TFAP2B, TFAP2C, TFPI, TFPI2, TGIF1, TIMCC, TIMM13, TIMM23, TIMP2, TINAGL1, TINCR, TJP2, TJP3, TKT, TLN1, TMBIM1, TMBIM4, TMCO1, TMED3, TMED4, TMED5, TMEM147, TMEM160, TMEM205, TMEM38B, TMEM40, TMEM59, TMEM64, TMEM97, TMPRSS4, TMSB10, TMSB4X, TNFRSF10B, TNFRSF12A, TNFRSF21, TNRC6B, TOMM22, TOMM40, TOMM7, TOR1AIP2, TP53, TP53I11, TP53RK, TPD52, TPD52L1, TPM3, TPST2, TRAF4, TRAPPC11, TRAPPC13, TRDN, TRH, TRIAP1, TRIB3, TRIM16, TRIM28, TRIM38, TRIM56, TRIM59, TRIM71, TRIML2, TRIP10, TRIP6, TROAP, TSC22D3, TSEN34, TSPAN13, TSPYL1, TSTD1, TTC31, TUBB, TUBB1, TUBB2A, TUBB3, TUBG1, TUSC3, TXN, TXNDC12, TYMS, UBE2B, UBE2G1, UBE2K, UBE2L3, UBE2N, UBE2S, UBXN1, UBXN4, UCHL1, UCKL1, UFM1, UGP2, UPK2, UQCRC2, UQCRFS1, UQCRH, USP22, USP28, USP44, USP9X, UTF1, VAPA, VASP, VAT1, VBP1, VCL, VCP, VDAC2, VDAC3, VGF, VGLL1, VGLL4, VMP1, VPS28, VPS29, VPS35, VRTN, VSIG10, VTCN1, VWA1, WARS1, WASL, WBP2, WDR1, WDR11, WDR12, WDR18, WDR74, WEE1, WFDC2, WIPI1, WNT6, WTAP, WWC3, XBP1, XPNPEP2, XPNPEP3, XRCC5, YARS1, YBX1, YBX3, YIPF2, YPEL5, YWHAE, YWHAH, ZC3H15, ZFAND5, ZFAND6, ZFHX3, ZFP36L2, ZFP42, ZFTRAF1, ZIC2, ZIC3, ZMAT3, ZNF215, ZNF296, ZNF398, ZNF462, ZNF503, ZNF581, ZNF649, ZNF83, ZSCAN10, ZWINT
Column: mmc2.xlsx-Control_DEGs-Unnamed_0
Caption: Table S2. Statistics for Differentially Expressed Genes among Clusters in Control and Nicotine-Exposed EBs, Related to Figure 1

Genes (1511): AARS1, ABHD11, ABRACL, ACAA2, ACADVL, ACAT2, ACBD6, ACSM3, ACTB, ACTG1, ACTN4, ACTR3, ADAM28, ADH5, ADM, ADRM1, AEN, AGRN, AHCY, AHNAK, AHSA1, AIMP1, AKIRIN1, AKIRIN2, AKR1B1, ALDH1A3, ALDH2, ALDOA, ALPL, AMOT, ANKRD12, ANXA1, ANXA11, ANXA2, ANXA3, ANXA5, ANXA7, AP1M2, AP1S1, AP1S2, AP2A2, AP2M1, APELA, APEX1, APLP1, APLP2, APOBEC3C, APOC1, APOE, APP, APRT, ARF4, ARHGAP29, ARHGDIB, ARID3A, ARL1, ARL2, ARL4C, ARL6IP1, ARL6IP5, ARL8A, ARLN, ARMCX3, ARPC1B, ARPC2, ARPC3, ARRDC1, ARSD, ASAH1, ASF1B, ASH2L, ASNS, ASPM, ASS1, ATF3, ATF4, ATF5, ATG3, ATIC, ATOX1, ATP1A1, ATP1B1, ATP2B1, ATP5F1A, ATP5F1B, ATP5F1C, ATP5F1D, ATP5F1E, ATP5IF1, ATP5MC1, ATP5MC2, ATP5MC3, ATP5ME, ATP5MF, ATP5MK, ATP5PD, ATP6AP1, ATP6AP2, ATP6V0B, ATP6V0E1, ATP6V0E2, ATP6V1B1, ATP6V1E1, ATP6V1G1, ATP6V1H, AUP1, AURKA, AURKAIP1, AURKB, B2M, B3GNT7, B4GALT1, B4GALT4, BAALC, BAMBI, BARX2, BASP1, BAX, BAZ1A, BBC3, BBS9, BCAM, BCAP31, BCAS2, BCAT1, BEX2, BICD1, BIK, BIRC5, BLOC1S2, BLVRB, BMF, BMP4, BNIP3, BOLA3, BRIX1, BTF3L4, BTG1, BTG3, BUB3, BZW1, C12orf76, C19orf33, C1QBP, C1orf56, CA3, CACYBP, CADM1, CALD1, CALM1, CALM2, CALM3, CALR, CAMTA2, CAP1, CAPG, CAPN1, CAPN2, CAPN6, CAPNS1, CAPZA2, CAPZB, CARHSP1, CARS1, CASP3, CAST, CAVIN3, CBR1, CBX5, CCDC167, CCKBR, CCL2, CCN1, CCN2, CCNA2, CCNB1, CCNB2, CCNC, CCND1, CCNG1, CCNI, CCNL1, CCT2, CCT3, CCT4, CCT5, CCT6A, CCT7, CCT8, CD151, CD164, CD24, CD47, CD59, CD63, CD70, CD9, CD99, CDC123, CDC20, CDC25B, CDC42, CDC42SE1, CDC50A, CDCA3, CDCA8, CDH1, CDH2, CDH6, CDIP1, CDK1, CDK4, CDKN1A, CDKN3, CDS1, CEBPB, CEBPD, CEBPG, CEBPZ, CENPA, CENPE, CENPF, CENPH, CENPN, CENPU, CENPV, CENPW, CERS4, CETN2, CFAP298, CFAP95, CFL1, CHAC1, CHCHD10, CHMP1B, CHMP2B, CHMP4B, CHMP5, CHPF, CIMAP3, CIRBP, CITED2, CKAP2, CKAP4, CKB, CKS1B, CKS2, CLDN10, CLDN3, CLDN4, CLDN6, CLDN7, CLIC1, CLIC4, CLN8, CLSPN, CLTB, CLTC, CLU, CMTM6, CMTM8, CNDP2, CNIH4, CNMD, CNN1, CNN3, CNTNAP2, COL12A1, COL1A1, COL1A2, COL2A1, COL4A6, COL5A2, COL6A1, COL9A2, COMMD6, COMT, COPB1, COPS3, COPS6, COPS8, CORO1B, COTL1, COX20, COX5A, COX5B, COX6A1, COX7A2, COX7B, COXFA4, CPE, CPSF4, CPVL, CRABP1, CRABP2, CRB2, CREB3L2, CREG1, CRIPTO, CROT, CSF3R, CSRP1, CSRP2, CST3, CST6, CSTB, CTH, CTHRC1, CTNNA1, CTNNB1, CTNNBIP1, CTSB, CTSC, CTSD, CTSL, CTSV, CXADR, CXCL14, CXXC5, CYB5A, CYB5R1, CYBA, CYCS, CYP1A1, CYP1B1, CYP26A1, CYP2S1, CYSTM1, DAD1, DAPL1, DAZAP1, DBI, DCAF13, DCPH1, DCT, DCTN3, DCUN1D5, DDAH2, DDB2, DDIT3, DDIT4, DDOST, DDRGK1, DDT, DDX21, DDX39A, DEK, DEPDC1, DEPP1, DHFR, DIAPH2, DLGAP5, DLK1, DLX5, DMKN, DMRTA1, DNAJA1, DNAJB1, DNAJB6, DNAJC1, DNAJC15, DNAJC2, DNAJC3, DNAJC8, DNMT3B, DPPA4, DPY30, DPYSL3, DPYSL5, DR1, DRD4, DRG1, DSC2, DSG2, DSP, DST, DSTN, DTYMK, DUSP1, DYNC1I2, DYNLL1, DYNLT1, ECH1, EDEM2, EEF1D, EEF1E1, EEF2, EFEMP1, EFNA1, EFNA5, EGR1, EHBP1, EIF1, EIF1AX, EIF1B, EIF2S1, EIF2S2, EIF3D, EIF3E, EIF3F, EIF3H, EIF3I, EIF3K, EIF3L, EIF4A1, EIF4A2, EIF4A3, EIF4E, EIF4EBP1, EIF5, EIF5A, EIF6, ELF3, ELOVL1, EMC7, EMP2, EMP3, EMX2, ENC1, ENO1, ENO2, ENO3, EPAS1, EPB41L3, EPCAM, EPS8L2, EPSTI1, ERBB2, ERBB3, ERGIC3, ERH, ERP27, ERP29, ERP44, ERRFI1, ESD, ESRP1, ESYT2, ETFA, ETHE1, EXOC7, EXOSC8, EZR, F11R, FABP3, FABP5, FABP7, FADS3, FAM110A, FAM162A, FAM174C, FAM50A, FAM89A, FBLN1, FBN2, FBXO2, FBXO22, FBXO7, FDFT1, FDPS, FDX1, FDXR, FERMT2, FEZ1, FEZ2, FEZF1, FGF2, FGF8, FGFBP3, FGFR1, FH, FHL1, FHL2, FILIP1L, FJX1, FKBP1A, FKBP3, FKBP4, FLNA, FLNB, FLRT2, FMR1, FN1, FNDC4, FOS, FOSL1, FOXH1, FOXN3, FRAT2, FREM2, FRZB, FSCN1, FST, FSTL1, FTH1, FTL, FXYD3, FXYD5, FZD2, FZD3, FZD5, GABARAPL1, GABRB3, GABRP, GADD45A, GADD45G, GADD45GIP1, GAL, GAPDH, GAS1, GAS6, GATA3, GCSH, GDF15, GDI2, GGH, GHITM, GINS2, GJA1, GLB1, GLI3, GLO1, GLRX3, GLUL, GNAS, GNB2, GNL3, GNPNAT1, GOLM1, GOT1, GPAA1, GPC3, GPC4, GPR143, GPR160, GPRC5A, GPX7, GPX8, GRAMD1A, GRAMD2B, GRB7, GRN, GSN, GSTK1, GSTO1, GSTP1, GTSE1, GUK1, GULP1, GYG1, GYPC, H1-0, H1-10, H2AC6, H2AJ, H2AX, H2AZ1, H2AZ2, H4C3, HADHB, HAPLN1, HAX1, HCFC1R1, HDAC1, HDAC2, HDHD3, HDLBP, HEBP1, HEBP2, HERPUD1, HES1, HES2, HES4, HESX1, HEY2, HIC2, HJURP, HLA-A, HLA-B, HLA-C, HLA-E, HMGB1, HMGB2, HMGB3, HMGN2, HMGN3, HMMR, HMOX1, HNRNPA0, HNRNPA2B1, HNRNPA3, HNRNPC, HNRNPDL, HNRNPF, HNRNPK, HNRNPM, HOMER2, HOOK2, HP1BP3, HPGD, HPRT1, HRK, HSP90AA1, HSP90AB1, HSP90B1, HSPA5, HSPA8, HSPA9, HSPB1, HSPD1, HSPE1, HSPG2, HTATIP2, IAH1, IARS1, ID1, ID2, ID3, ID4, IDH1, IDH2, IDS, IER2, IER5, IFI27L2, IFITM1, IFITM2, IFITM3, IFRD1, IFT57, IGDCC3, IGF2, IGFBP2, IGFBP3, IGFBP5, IGFBP7, ILF2, IMP3, INSR, IP6K2, IQGAP1, IRF6, IRX2, IRX3, ISCU, ISG15, ISOC2, ISYNA1, ITGAV, ITGB1, ITGB6, ITM2B, ITM2C, ITPRID2, JADE1, JARID2, JPT1, JTB, JUN, JUNB, JUP, KARS1, KCNG1, KCNK12, KDELR1, KDELR2, KHDC4, KIF1A, KIF20A, KIF22, KIF2C, KIF5B, KIF5C, KIFC1, KIZ, KLF5, KLF6, KLK6, KMT2E, KNSTRN, KPNA2, KRT10, KRT18, KRT19, KRT7, KRT8, KTN1, L1TD1, LAGE3, LAMA4, LAMP1, LAMP2, LAMP5, LAPTM4A, LAPTM4B, LARP1, LARP6, LDHA, LDHB, LGALS1, LGALS3, LHX2, LHX5, LIMA1, LIN28A, LITAF, LIX1, LMNA, LMO1, LMO4, LMTK3, LONP1, LRP10, LRPAP1, LSM5, LSM7, LSR, LTA4H, LTBP1, LY6E, LYAR, LYPD1, LYPD3, LYPLA1, M6PR, MAB21L2, MACIR, MACROH2A1, MACROH2A2, MAD2L1, MAD2L2, MAFB, MAFG, MAGED1, MAGED2, MAL2, MAN1A2, MAP1B, MAP1LC3B, MAPK13, MAPRE1, MARCKS, MARCKSL1, MARVELD3, MCL1, MCM7, MCRIP2, MCUB, MDFI, MDH1, MDH2, MDK, MDM2, MEIS2, MESD, MEST, METRN, MFGE8, MGST2, MGST3, MIB2, MID1, MID1IP1, MIEN1, MINDY2, MKI67, MKRN1, MLEC, MLF2, MMADHC, MMD, MMP24OS, MMP9, MORF4L1, MORF4L2, MOSPD1, MPHOSPH8, MPZL1, MRPL12, MRPL13, MRPL15, MRPL16, MRPL18, MRPL3, MRPL34, MRPL41, MRPL47, MRPS12, MRPS15, MRPS34, MRPS6, MRPS9, MRS2, MT-ATP6, MT-CO1, MT-CO2, MT-CO3, MT-CYB, MT-ND1, MT-ND2, MT-ND3, MT-ND4, MT-ND5, MT1E, MT1G, MT1H, MT1X, MT2A, MTA3, MTCH2, MTDH, MTHFD2, MTMR14, MUC15, MUC16, MXD3, MXRA8, MYH9, MYL12A, MYL12B, MYL6, MYL9, MYO6, MYOF, MZT1, MZT2B, N4BP2L2, NABP1, NAE1, NAGK, NANOG, NAP1L1, NARS1, NBL1, NCSTN, NDN, NDUFAB1, NDUFAF3, NDUFAF7, NDUFB7, NDUFB9, NDUFS3, NDUFS5, NDUFV2, NECTIN2, NECTIN4, NEFL, NEK2, NENF, NEU1, NF1, NFE2L1, NFKB2, NFKBIA, NFKBIB, NHERF1, NICOL1, NIFK, NINJ1, NIT2, NLRP1, NME1, NME4, NMRK2, NNAT, NOL7, NOP10, NOP16, NOP56, NOP58, NOPCHAP1, NOTCH3, NPAS1, NPC2, NPEPPS, NPM1, NQO1, NQO2, NR2F1, NR2F2, NR6A1, NRBF2, NRBP1, NUCB1, NUCB2, NUCKS1, NUCLEOLIN, NUDC, NUDCD2, NUDT21, NUDT4, NUDT5, NUF2, NUSAP1, OAT, OAZ1, OBSL1, ODC1, OFD1, OLFM2, OLFML3, OPTN, ORAI1, ORMDL2, OS9, OST4, P4HB, PA2G4, PACSIN3, PAFAH1B1, PAICS, PAM, PAWR, PAX6, PBX1, PCBP1, PCBP2, PCBP4, PCK2, PCLAF, PCMT1, PCNP, PCOLCE2, PCSK1N, PDCD2, PDGFC, PDHA1, PDHB, PDIA3, PDIA4, PDLIM1, PDLIM7, PDPN, PERP, PFDN1, PFDN5, PFKP, PFN1, PFN2, PGAM1, PGK1, PHACTR2, PHB1, PHC1, PHGDH, PHLDA1, PHLDA2, PHLDA3, PHPT1, PIF1, PIM1, PIM2, PIM3, PIMREG, PIP4P2, PKDCC, PKM, PKP2, PLA2G12A, PLAAT3, PLAC9, PLAU, PLD3, PLEKHA1, PLEKHB2, PLEKHH3, PLIN2, PLK1, PLK2, PLP1, PLPP1, PLPP2, PLS3, PLSCR1, PLXNB2, PMAIP1, PMEL, PMF1, PNRC1, PODXL, POLR2F, POLR2J3, POLR2L, POMC, POP7, POU3F1, POU5F1, PPA1, PPA2, PPDPF, PPIA, PPIB, PPIC, PPL, PPM1B, PPP1CA, PPP1R12A, PPP1R13L, PPP1R14A, PPP1R14B, PPP1R15A, PPP2CA, PPP2R1A, PQBP1, PRC1, PRDX1, PRDX2, PRDX3, PRDX4, PRDX6, PRELID1, PRMT1, PROCR, PRPS1, PRR13, PRSS12, PRSS23, PRSS8, PRTG, PRXL2A, PSAP, PSAT1, PSIP1, PSMA1, PSMA2, PSMA3, PSMA4, PSMA5, PSMB1, PSMB2, PSMB3, PSMB5, PSMB6, PSMB7, PSMC1, PSMC2, PSMC3, PSMC4, PSMC5, PSMC6, PSMD11, PSMD13, PSMD14, PSMD2, PSMD6, PSMD7, PSMD8, PSRC1, PTGES3, PTGR1, PTH1R, PTMA, PTMS, PTN, PTOV1, PTP4A1, PTPN4, PTPRF, PTPRS, PTTG1, PYCARD, QPRT, QSOX1, RAB10, RAB11A, RAB11FIP1, RAB13, RAB1A, RAB25, RAB2A, RAB34, RAB3B, RAB5A, RAB5C, RAB6A, RAB7A, RAB9A, RABGAP1L, RAC1, RAC3, RAD21, RAD23B, RAI14, RALA, RALBP1, RAN, RANBP1, RAP2C, RARRES2, RASGRP2, RAX, RBBP7, RBM39, RBM47, RBM8A, RBMX, RBP1, RBPMS, RBPMS2, RCC2, RCN2, RDX, REEP5, RENBP, RER1, REST, REXO2, RGS16, RHBDD2, RHEB, RHNO1, RHOA, RHOB, RHOBTB3, RHOC, RHOD, RHOV, RIPPLY3, RNASEH2A, RNASET2, RND3, RNF130, RNF187, RNF26, RNF5, RPL22L1, RPL36AL, RPL5, RPL6, RPL8, RPN1, RPN2, RPRM, RPS27L, RRAGC, RRAS2, RRBP1, RSL24D1, RTCB, RTN3, RTN4, RTRAF, S100A10, S100A11, S100A13, S100A14, S100A16, S100A6, S100A9, SACK1D, SAE1, SAMHD1, SAP18, SAT1, SAT2, SC5D, SCD, SCGB3A2, SCUBE3, SDC1, SDC4, SDCBP, SDHC, SDHD, SEC61A1, SEC61G, SELENOP, SELENOS, SEMA3A, SEMA3E, SEMA6A, SENP2, SEPHS1, SERBP1, SERF2, SERINC2, SERPINB6, SERPINB9, SERPINF1, SERPING1, SESN2, SESN3, SET, SFN, SFRP1, SFRP2, SGCG, SGO1, SGO2, SH3BGRL3, SH3GLB2, SH3YL1, SHISA2, SHISA5, SHMT2, SIGIRR, SIX3, SIX6, SKP1, SLC16A1, SLC1A5, SLC25A3, SLC25A37, SLC25A38, SLC25A39, SLC25A4, SLC25A5, SLC25A6, SLC2A3, SLC2A8, SLC38A10, SLC39A1, SLC3A2, SLC44A2, SLC67A1, SLC7A5, SLIRP, SLTM, SMAGP, SMARCA1, SMC4, SMIM10L2A, SMOC1, SMS, SNCA, SNRPA1, SNRPB2, SNRPC, SNRPD1, SNRPD2, SNRPD3, SNRPF, SNRPN, SNW1, SNX2, SNX3, SOCS1, SOCS2, SON, SORT1, SOX11, SOX15, SOX2, SOX3, SOX4, SPARC, SPATS2L, SPC25, SPHK1, SPINK5, SPINT1, SPINT2, SPOCK1, SPP1, SPRR3, SPRY1, SPSB2, SPTAN1, SPTBN1, SPTSSA, SQSTM1, SRM, SRSF3, SSB, SSBP1, SSR2, SSR4, ST14, STAP2, STARD10, STC1, STC2, STIP1, STK17A, STMN1, STMP1, STOM, STRAP, STS, STT3B, STX3, SUB1, SUCLA2, SULF2, SUMO1, SURF2, SVIL, SVIP, SYAP1, SYF2, TAC1, TACC1, TACC3, TACSTD2, TAF1D, TAF7, TAGLN, TAGLN2, TALDO1, TARS1, TBC1D1, TCEA1, TCEAL4, TCEAL8, TCEAL9, TCIM, TCP1, TEAD3, TECR, TENT5B, TERF1, TES, TFAP2A, TFAP2B, TFAP2C, TFG, TFPI, TFPI2, TGFBI, TGIF1, THOC6, THSD7A, TIGAR, TIMM13, TIMM44, TIMP3, TINAGL1, TINCR, TJP2, TJP3, TKT, TLE4, TM9SF3, TMBIM1, TMBIM4, TMBIM6, TMCO1, TMED10, TMED3, TMED5, TMED9, TMEM106C, TMEM11, TMEM132A, TMEM147, TMEM160, TMEM205, TMEM38B, TMEM40, TMEM54, TMEM59, TMEM64, TMEM88, TMEM98, TMSB10, TMSB15A, TMSB4X, TNFRSF10B, TNFRSF12A, TNFRSF21, TNNT1, TOMM22, TOMM40, TOMM7, TOP2A, TP53I11, TP53RK, TPBG, TPD52, TPD52L1, TPI1, TPM1, TPM3, TPM4, TPT1, TPX2, TRAF4, TRAPPC1, TRDN, TRH, TRIAP1, TRIB3, TRIM16, TRIM24, TRIM28, TRIM38, TRIM56, TRIM71, TRIML2, TRIP10, TRIP6, TROAP, TSC22D1, TSC22D3, TSEN34, TSHZ2, TSPAN13, TSPAN18, TSPAN3, TSPAN6, TSTD1, TTC1, TTC3, TTYH1, TUBA1A, TUBA1B, TUBA1C, TUBB, TUBB2A, TUBB4B, TUSC3, TXN, TXNDC12, TXNDC17, TXNIP, TXNL1, TYMS, UBB, UBC, UBE2C, UBE2G1, UBE2L3, UBE2N, UBE2S, UBE2T, UBXN1, UBXN4, UCHL1, UCKL1, UCP2, UFM1, UGP2, UNC5B, UNG, UPP1, UQCRC2, UQCRFS1, UQCRH, USP28, USP44, USP9X, UTF1, UTRN, VAMP8, VAPA, VASP, VAT1, VAX2, VBP1, VCL, VCP, VDAC1, VDAC2, VDAC3, VGF, VGLL1, VIM, VMP1, VPS29, VPS35, VRTN, VSIG10, VSNL1, VTCN1, VWA1, WARS1, WASF2, WASL, WBP2, WDR1, WDR74, WDR77, WEE1, WFDC2, WIPI1, WLS, WNT2B, WNT6, WNT7B, WSB1, WWC3, XBP1, XRCC5, XRCC6, YARS1, YBX1, YBX3, YPEL5, YWHAE, YWHAH, YWHAQ, YWHAZ, ZBTB16, ZCCHC17, ZFAND6, ZFHX3, ZFHX4, ZFP36L1, ZFP36L2, ZFP42, ZIC2, ZIC3, ZMAT3, ZNF296, ZNF428, ZNF503, ZNF581, ZNF770, ZNF83, ZRSR2, ZSCAN10
Column: mmc2.xlsx-Nicotine_DEGs-gene
Caption: Table S2. Statistics for Differentially Expressed Genes among Clusters in Control and Nicotine-Exposed EBs, Related to Figure 1

Paper: PMC6449785 (part 1 of 2)
